Gene lists read by software from the paper's tables and supplementary files (Rummagene). Names were converted to human gene symbols, whatever the organism studied; row order is not kept.

Genes (5): TRPC4, TRPC5, TRPC3, TRPC1, TRPC6
Column: GR2021-2949986.nxml--Gene
Caption: and the best pair was selected for subsequent experiments. Primer sequences are listed in **Table 1**  Primer sequences used in the studyTRPC1TRPC3TRPC4TRPC5TRPC6β-Actin

Paper: PMC8643255
